Paper: PMC9233574
Gene lists read by software from the paper's tables and supplementary files (Rummagene). Names were converted to human gene symbols, whatever the organism studied; row order is not kept.

Column: SCI2022-6063423.nxml--Gene
Caption: [83], and Yap [83], are found to be associated with cilium function so far (**Table 3**)  Primary cilium-related gene and scoliosisTBX6LBX1GPR126PAX1POC5KIF6PTK7FGF3SHP2IFT88IFT20Arl13bYap
Genes (11): TBX6, IFT20, POC5, LBX1, ADGRG6, FGF3, PTK7, PAX1, KIF6, PTPN11, IFT88
